Paper: PMC3927314
Source: Rummagene, which extracts columns of genes from supplementary tables. Genes are given as human symbols even where the study used another organism, and not in the table's order.

Column: v1.xml-Table_2-Gene_Symbol
Genes (7): AIF1, CCL5, CD48, CD52, CXCL6, ITGB2, S100A9
